Paper: PMC6328607 (part 2 of 15)
Gene lists read by software from the paper's tables and supplementary files (Rummagene). Names were converted to human gene symbols, whatever the organism studied; row order is not kept.

Column: 41467_2018_7987_MOESM5_ESM.xlsx-Gene-Sets-Unnamed_27
Caption: (Weighted), and Metric for ranking genes (t Test). Values represent the False Discovery Rate (-log**2**)  Supplementary Data 2
Genes (113): COL5A1, SMC2, CREBRF, MCM3, KAT2B, AURKA, SMARCA1, FOXM1, GASK1B, FGD1, AKAP10, WNT1, BNIP3, IGF1, KDELR3, LOXL1, ACTN1, MYC, GAST, BRD8, FSTL4, GJB2, KIF9, MTOR, ACSL3, CXCL1, SMAD4, DUSP4, CCDC28B, TNXB, PLAUR, VXN, FBLN2, VGLL1, GPRC5A, MYLK, ATF4, IRF4, EGR1, SLC22A17, POU6F1, GMNN, PYROXD2, CXCL2, H2AZ1, CPQ, SIAH2, HSPB1, EIF2AK2, CCN2, PKLR, HDDC2, BAZ2B, APOE, FGF7, SIMC1, AKAP13, CDKN1C, PODN, MMP9, HIF1A, PSMB3, GPD2, FN1, KIF2C, ASPHD2, VEPH1, MMP2, VCL, CCNB1, JADE1, KLRC2, CDC7, FSTL1, RNASEH2A, DUSP6, DEFA6, CCL8, CHRM4, CCL22, CXADR, LIPG, WARS1, CXCL14, CIDEB, GADD45B, RRAD, H1-1, ATXN7L3, CHRDL1, NOCT, MMP11, NOTCH3, HTRA1, GFRA2, CUL5, KLF5, THBS1, STIL, COMMD5, RSRP1, CASP4, ATN1, FGF2, CASP2, GNPDA1, BCL2A1, NR2F2, FAM162A, CH25H, UBC, ADA2, CTBP2

Column: 41467_2018_7987_MOESM5_ESM.xlsx-Gene-Sets-Unnamed_28
Caption: (Weighted), and Metric for ranking genes (t Test). Values represent the False Discovery Rate (-log**2**)  Supplementary Data 2
Genes (107): ATF5, UBE2H, CD151, NOS3, AKAP13, CCL23, FOSL1, HMGA2, SNX18, KLRC3, AURKB, QSOX1, DIXDC1, SMAD5, CTNNB1, CORO1A, IRF2BP2, FBLN5, FBN1, ROBO1, THY1, CDK2, ATP6V0A1, KLC4, CACNA2D1, FN1, GCG, CTTNBP2NL, FSTL1, MGST3, LAMA5, CCL20, CYSRT1, LPCAT1, ID3, GBP1, NRP1, CLEC2B, ABLIM3, FKBP5, PDGFRB, LFNG, NR2F2, NREP, FLT1, MCM4, GAS1, EIF4A2, ITGBL1, GADD45B, POSTN, MMP9, CASP5, LTBP2, SLC22A5, NUDT5, C3orf52, HTRA3, PM20D2, HAS2, RCAN1, CCL2, DKK2, ASPM, BTG1, KIF4A, BLVRA, CCN2, NAMPT, CDKN2A, COL5A1, MS4A7, CCNA2, PSMB4, H2AC25, SPSB2, CADM1, CXCL6, DUSP6, CLIC6, IFIT1, CCNB2, TRIB3, HTRA1, CSF2RA, LNPEP, MB, PTGER4, EDNRA, AKAP12, FAM133A, C8orf44-SGK3, RGS6, SUN2, SPARC, CHI3L1, SGO1, ZYX, APOL3, TGFB2, CD276, GREB1, BBX, FLNA, CXCL10, COL8A2, CCN1

Column: 41467_2018_7987_MOESM5_ESM.xlsx-Gene-Sets-Unnamed_29
Caption: (Weighted), and Metric for ranking genes (t Test). Values represent the False Discovery Rate (-log**2**)  Supplementary Data 2
Genes (107): KRT18, KLF6, PDGFRB, SFPQ, IGBP1, CCL27, DUSP4, RARRES1, CAPG, IFIT1B, GNMT, BANF1, PAWR, SLC14A1, GAS6, FLT1, TAFA2, SYDE1, FAM163B, CNN1, CTNNBIP1, PTGFR, MEOX2, SH3GL3, LOXL1, NPC2, AKAP14, IGFBP7, FSCN1, EML6, ADAMDEC1, GRN, MAML1, HBEGF, CD47, HMGB2, CSF3R, CPVL, CDKN2C, TSPO, FABP3, S100A10, APOL4, GRP, CYP1A2, PEPD, LAPTM5, CCL2, SLC39A6, SAA4, AKR1C1, ACYP1, AKAP6, CCND1, ATAD2, COL21A1, MCM5, B4GALT2, LIMS2, RARRES2, PSMB5, HLA-E, LIMK2, GJA1, TWIST1, CES2, GGH, HADHA, ATP6V0D1, COL8A1, CCNA1, SQLE, MTDH, ARHGAP18, PTGS2, IGF1, HMGN2, H2BC9, BTN3A1, CCN1, ILF2, CDK4, SAMHD1, E2F1, PXDC1, CXCL11, ANO1, ATIC, FOXN1, CILP, FHOD3, C1QB, SPRED1, ACKR1, TMSB4X, NDRG1, CCR1, EPHA7, KIFC1, PLXDC2, BUB1B, GLIPR2, CCL26, ETV1, BCKDHA, GBP2, HSPG2

Column: 41467_2018_7987_MOESM5_ESM.xlsx-Gene-Sets-Unnamed_30
Caption: (Weighted), and Metric for ranking genes (t Test). Values represent the False Discovery Rate (-log**2**)  Supplementary Data 2
Genes (105): FST, STXBP6, FLT1, CDK6, BAX, AKR1C2, SFRP2, NOS2, TWIST2, BAG3, DKK2, PLCG2, EHD1, LRP1, CD55, LIF, ATG7, HTRA3, ICAM1, CD24, FSTL1, CUL1, SFRP4, PSMB6, FOS, AOPEP, SLC12A8, MCM6, CAVIN2, CHIC2, GSN, PRSS23, CNTN1, CEBPA, GINS1, COL4A5, COL10A1, CFHR1, LSS, SCP2, BDH2, HMGA2, DHRS9, HLA-B, VEGFC, ATP1B1, CCRL2, SEPTIN11, CCPG1, CKS2, IGF1, CTSK, GGH, ADAMTS1, AKT3, MAML2, LRRN3, C3AR1, MED1, APOO, MMP2, ATP6V1A, RGS2, MARCKS, FABP6, KHDC1, CCNL1, DMD, CCR10, CCNB1, MAP7D2, FN1, AKAP14, STOML3, DDR2, ID2, NDC80, PKD2, IFIT3, TNC, IGFBP3, KLC1, CCL5, TNFSF10, HADHB, CCNE1, CPEB3, CACYBP, SUMF1, PGLYRP1, BTN3A2, GEM, MPZL2, FOXQ1, NUCB1, MINDY2, SIX4, PDLIM7, GREM1, CSF1R, PCLAF, THUMPD3, MAP2K6, CXCL2, DDAH2

Column: 41467_2018_7987_MOESM5_ESM.xlsx-Gene-Sets-Unnamed_31
Caption: (Weighted), and Metric for ranking genes (t Test). Values represent the False Discovery Rate (-log**2**)  Supplementary Data 2
Genes (111): MKI67, PDGFC, VAMP4, CCDC80, SRSF10, AQP3, CD52, CXXC4, COL11A1, CD1C, COL9A3, DDX10, CBR3, JADE1, AKT2, SYDE2, LRRC17, HADH, TROAP, CD44, DLG1, INSL6, GJA4, CAPZA1, SOD1, GLS, BTN3A3, NCAM1, MARCKS, DUSP4, SPARC, PPARG, IFITM3, IGF2, MEGF6, FOXO3, ZFYVE9, CCR2, CCR6, CACNA1C, NGF, AKAP7, BCAT1, VIM, MAMDC2, FOXG1, ZBTB20, IKZF2, CAD, MTHFD2, NMU, SPRY2, KIF20B, LRP1, KPTN, IGF2R, ATP13A3, COL10A1, SOX5, OGN, CDCP1, NOS3, EGR3, ALCAM, ADGRB2, FNDC1, CD276, CRYGD, CXCL3, ABCB9, BHLHE40, FZD2, GSTA4, DCUN1D3, ARL6IP5, EDN1, INHBA, CHST1, ATP6AP2, TNRC6C, MMP11, C10orf62, MAML3, CTSC, FOXP1, KIF11, JPT1, CDKN1A, CCRL2, PSMB7, PTOV1, PARP12, ID3, MARK3, FGFR1OP2, CCDC93, HSD11B1, TNK2, GSDME, GSR, RBP1, NBL1, GJA1, TMEM266, CCN4, GADD45B, ADAMTS6, CHSY1, LIPF, EMP1, TFF1

Column: 41467_2018_7987_MOESM5_ESM.xlsx-Gene-Sets-Unnamed_32
Caption: (Weighted), and Metric for ranking genes (t Test). Values represent the False Discovery Rate (-log**2**)  Supplementary Data 2
Genes (104): ATRX, NPAS4, LRRC8C, GSTM1, CALCOCO1, B4GALT5, CHN1, CTSO, CDH19, CD14, TOM1L1, CD80, MFAP2, FMN2, MMAB, GDPD2, CD44, MMP13, SPON1, DBT, TGFB2, IGFBP2, CCN5, TCF24, DDX18, G0S2, TOP2A, CAMTA1, AXL, EGFLAM, CD163, MFNG, NT5E, AQP4, BPHL, LRP1, SOX9, CSN1S1, CDK13, VDR, PSMB8, DUSP5, GZMA, TNNT2, GAS2L3, MYBL2, NUP62, NAGK, BAG6, BICD1, CLDN4, GREM1, CCR2, MYC, CHST2, CHRM4, ALPK2, CDKN1B, PXYLP1, SIAH2, KIF23, ZBTB47, MAPK3, ATP13A3, CD86, GUCY1A1, EGR1, IKBKG, BDNF, SBK1, CBFB, TK1, DAAM1, CTSL, FZD7, ADCY3, SCRT1, HEXB, PRKDC, DDR1, GNG12, DDIT3, KLF9, IFRD2, PCOLCE, AKTIP, EFHC1, TSPYL4, EREG, PPP1CB, CHST11, NR4A1, ICAM1, SLC40A1, ARLN, SOX11, IL11, NRN1, NUSAP1, LPL, GALNT18, COL12A1, ATP1B1, STMN1

Column: 41467_2018_7987_MOESM5_ESM.xlsx-Gene-Sets-Unnamed_33
Caption: (Weighted), and Metric for ranking genes (t Test). Values represent the False Discovery Rate (-log**2**)  Supplementary Data 2
Genes (103): CREB5, PRICKLE1, TPBG, DDR1, AZGP1, MYO1E, BCAR3, IGFBP3, MRPS6, OR9K2, MMD, ATP6V0A4, P4HA1, CDH20, CD8B, BNC2, COL14A1, PTPRQ, TPM1, CDC25A, GAS6, HSPG2, ORC6, ESR1, CAMK2N1, GLIPR1, BIRC5, BAG1, CD33, ALPP, CDKN2A, ID1, EFNA5, LCN2, DAAM2, CCN5, ZNF219, MAPK9, ATRX, CTSS, RRM2, NPS, RIN2, PSMB9, TIMELESS, TEK, COL16A1, ACSBG1, SCIN, HIPK2, PRSS23, KIF2C, HLA-DQB1, COL7A1, DUSP6, HMMR, GADD45G, TIMP3, ADCY7, IL16, SLCO2B1, CD1E, BRI3, TLCD4, DNAJB4, WNT11, SERPINF1, ARHGAP17, DGKA, IMP4, OLFM1, CLC, CDA, CHST7, CAV1, SULF1, H1-0, ENC1, MMP15, PARVB, FST, CSTA, MME, ZMAT3, FUBP1, EPYC, CDKN2B, LEF1, TLR3, RUNDC3A, INHBA, CCL3, AGPS, GCDH, CD302, NCOR2, ID3, CCR3, ORC1, ALDH3A1, OR8U3, LMNB1, CPQ

Column: 41467_2018_7987_MOESM5_ESM.xlsx-Gene-Sets-Unnamed_34
Caption: (Weighted), and Metric for ranking genes (t Test). Values represent the False Discovery Rate (-log**2**)  Supplementary Data 2
Genes (103): ISG15, GPNMB, CES1, TMEM204, OXCT1, GAS1, PSMC1, EBI3, DHODH, TNFRSF11B, SMAD3, PCNA, SLC35G3, ALDH3A2, CAMK4, MMP19, BIRC5, COL27A1, DEFB103A, IFNG, ENPP2, CD37, NTN4, CDC20, AKAP12, ISLR, EPHA4, HOXB6, NET1, CXCL10, TSHR, MMP11, CHN2, NCSTN, BAG2, CELF2, MYO5B, CD28, NINJ1, ORMDL2, APOD, EPHX4, SLITRK5, AURKA, HIVEP3, MAF, E2F7, THBS2, ENPP4, IMPA2, QKI, PFN1, DYNC2LI1, BNC1, GLDC, CDH13, BPTF, CMPK2, ATRX, DGKK, JUNB, MYOCD, IL1A, GGH, CCR4, LYAR, NFKB1, IGFBP4, TIPIN, ADA2, ADAM23, ALPG, WIPF1, GADD45B, ADCYAP1R1, INHBA, ZNF738, CDC25A, RARRES2, CIT, PPP1R15A, ZNG1A, IGFBP6, COTL1, KIFC1, COL1A1, ELOVL5, CHEK1, P4HA2, CEBPZ, MPC2, H2BC9, GPHN, PTGER4, DSTN, GABPA, ARHGAP24, PPIB, CCL5, ITGB2, RABGAP1L, DKK1, FASLG

Column: 41467_2018_7987_MOESM5_ESM.xlsx-Gene-Sets-Unnamed_35
Caption: (Weighted), and Metric for ranking genes (t Test). Values represent the False Discovery Rate (-log**2**)  Supplementary Data 2
Genes (99): CHEK2, GPAM, IGFBP7, UBE2I, MTSS1, CEBPZ, LPXN, CDC45, STT3A, PDGFA, RAP1A, FKBP4, TMT1A, ALDH3B1, PALM2AKAP2, CCR5, FSTL4, CRABP2, IGFBP5, PALLD, GAST, ZMAT3, PRICKLE1, ROCK1, PRXL2A, CD4, AURKB, NABP1, NOTCH1, ADM, EPHB2, OMD, ALG2, IL15RA, CD24, ERRFI1, COL14A1, MMP14, ERC2, SPC24, GABPB2, ATRX, CNTFR, ADGRB3, PLK1, DHRS1, EHBP1L1, LARP4B, PLAUR, RGS2, PSMC2, CELF3, NOP2, NBL1, CDHR1, GPNMB, NCAPH, SPP1, BCAP29, LSM3, CDKN1A, ARHGAP26, PCLAF, BRWD1, RIN2, COL1A2, MAPK13, TK1, SQSTM1, COL12A1, LMO4, CHAC1, ITGB5, GFPT1, BOLA2, KLF6, CCND2, SFRP1, GKAP1, ADAM8, CLEC4E, MYOM1, KIAA1217, THY1, DAPK1, HERC3, DPYD, DKK2, CDC6, RFTN1, CDKN2D, JUN, CIZ1, NOG, CXCR4, CASK, SPDL1, ID3, AMIGO2

Column: 41467_2018_7987_MOESM5_ESM.xlsx-Gene-Sets-Unnamed_36
Caption: (Weighted), and Metric for ranking genes (t Test). Values represent the False Discovery Rate (-log**2**)  Supplementary Data 2
Genes (102): ARL4C, PROM2, MMP2, EIF1, MICALL2, RTRAF, FABP4, PMAIP1, RASSF6, TDRP, E2F8, LYAR, AMOTL2, CCM2, CCN4, TSPAN13, CD48, CDKN2AIP, ARHGAP28, CCL5, SH3PXD2B, CREB3L1, SFRP2, IFI16, LAMA4, FN1, SC5D, COL19A1, DKC1, PFKL, CELF4, PRIM1, STMN2, ADAMTS12, FRZB, HLA-C, CCR6, EFNA1, IL1A, ATRX, KIF11, GREM1, ADAP2, CEP55, CCR7, ERBB3, CHI3L1, ALKBH1, TSC22D3, LAMB1, GADD45A, CSNK1D, NEMP1, GSDME, HMGCS1, APCDD1, MCM5, ADORA2B, E2F1, PSMC3, CDKL1, PAPOLA, ITGA3, MBOAT1, L1CAM, DKK4, PBXIP1, BST2, VAMP7, EGR1, KHNYN, ANOS1, OR7C1, STAT2, PBX3, ALS2CL, VEGFC, PLCD1, CEBPB, GBX2, CEMIP, GSX2, WDR45, CYBB, AMIGO3, BCL2, BUB1, ECI2, NOTCH2, COL3A1, IFIT1, GLIS2, LHFPL6, GLT8D2, AKR1B1, MYO1D, BOP1, AHNAK, NKD2, DEPP1, CCP110, AXL

Column: 41467_2018_7987_MOESM5_ESM.xlsx-Gene-Sets-Unnamed_37
Caption: (Weighted), and Metric for ranking genes (t Test). Values represent the False Discovery Rate (-log**2**)  Supplementary Data 2
Genes (97): HEBP2, ELN, PCSK7, CD52, GJB2, MARCKS, MMP13, SOD1, MYO1F, MELK, FABP5, RSRP1, CEBPD, GCG, GLS, PSMC4, ADAMTS2, PCDH9, MAN1B1, CEMIP, IRS2, AMMECR1, NDN, ECT2, CLU, BTG1, ANKFN1, PTHLH, LEF1, RUNX2, BPGM, MYO6, HMX3, GOLGA8A, KIF26B, DAPK1, NQO1, NR2F1, CSNK1E, COL4A1, VMP1, BUB1B, NCOA7, CENPV, CCNA2, DVL1, GPX7, COL5A1, CD151, CCR7, SDC2, IL18, P2RY2, ATRX, IL1B, CILP2, CRY1, PCDH7, PITRM1, ADRB2, CAVIN2, ICAM1, MCM6, NDC1, PGAM1, GREB1, SUOX, SAMD12, ITGA4, LAMB1, BCL2, CRLF1, CDKN2D, ELOVL5, EGR2, WDTC1, EPHA1, CCNE1, PSPC1, ETS1, SF3B1, AMOTL2, CH25H, MAGOHB, CXCL8, SBK1, NOTCH3, ARHGAP30, EFEMP1, KIF2C, PTTG1, PPP1R14A, RCAN2, BAIAP2L1, TMEM237, PDE7A, E2F2

Column: 41467_2018_7987_MOESM5_ESM.xlsx-Gene-Sets-Unnamed_38
Caption: (Weighted), and Metric for ranking genes (t Test). Values represent the False Discovery Rate (-log**2**)  Supplementary Data 2
Genes (100): KIF4A, LAMC1, HEXB, MCM3, RUNX3, ERBB3, ELF3, ADAMTS2, RAG1, IL6, LOX, AMIGO2, PRRC2B, ARMCX1, MDFIC, IL33R, SLC25A21, B3GNT2, DSG3, TNS4, ANKFN1, ARHGAP6, NOTCH2, PTGS2, GNG8, MND1, MAEA, C1S, PRKG2, PTPN20, CDKN3, UTP20, CCN4, CCR8, IL5, CSF2, GPCPD1, DVL2, DUSP9, PGK1, CD37, FARP1, APLP2, BRCA1, ITGA5, NOTCH4, LAPTM5, GJA1, CCNG2, IL1R2, GLMP, MCM7, DOCK2, NFKBIZ, KIF20B, HAS2, MYO7A, PSMC5, PIK3C2G, THSD4, MMP2, OLFML2B, COL5A2, EMD, MEF2C, COL4A2, EGR3, PTPRQ, CD53, AEBP1, CGREF1, HPGD, FRYL, BAK1, PDE6A, CCNB1, BCL2L1, CITED2, SLC23A3, SPON1, CHST10, E2F3, BTN3A2, IFI30, CNN1, SH3GLB1, SOX9, CSPG5, ADRM1, TMPO, PRC1, CENPF, ANKRD1, CRYBA4, CLDN20, FOXA2, OSR1, RRM1, RAPSN, ETS2

Column: 41467_2018_7987_MOESM5_ESM.xlsx-Gene-Sets-Unnamed_39
Caption: (Weighted), and Metric for ranking genes (t Test). Values represent the False Discovery Rate (-log**2**)  Supplementary Data 2
Genes (94): ENPP3, DUOX1, TLCD3A, MCTS1, ENO1, ETV4, SLC14A1, WDR76, CD58, ALDH1L2, ARHGEF6, LOXL1, AURKA, CD3D, RAB6B, HMMR, BCL2L1, CRYBB1, IL7R, ADAMTS5, CNNM2, MTHFD2, SPARC, PSMC6, ADSL, NDRG1, B3GNT3, OSR2, ITGB2, COL6A1, RRM2, ENTREP1, MUC2, EVI2A, ETS1, MYL4, DMRTA2, COL5A1, P4HTM, IRX1, DVL3, C1R, RASSF4, HSP90B1, SHROOM4, MMP2, RPL27A, NUMB, CCNB2, BUB1, SVEP1, MMP1, EDA, PLPP3, ENC1, AMMECR1, MKI67, NUP62, CITED2, FAS, KPNA2, PSAT1, PNN, FBN1, MET, CTF1, E2F5, HBEGF, GRIN2A, MMP11, GREM1, ANKRD1, NTN4, GSTO2, ADAMTSL4, IL1RN, CCR7, SERPINE1, E2F4, HTRA3, CXCL1, PBK, BANP, HAPLN1, CDT1, CCR9, BTN3A3, SORBS2, IL6, COL6A3, ANKRD2, NISCH, THBS1, PCOLCE

Column: 41467_2018_7987_MOESM5_ESM.xlsx-Gene-Sets-Unnamed_40
Caption: (Weighted), and Metric for ranking genes (t Test). Values represent the False Discovery Rate (-log**2**)  Supplementary Data 2
Genes (98): CCN2, ADAMTS5, USPL1, PLAU, ATRAID, CTLA4, MITF, CLCN4, PSMD1, TSPYL5, PDK4, ACOT7, PLOD1, HIP1, ARPC5, RPS10, CCND3, B3GNT3, CXCL2, NOTCH1, CD47, RXFP1, CX3CL1, ILF3, RPLP2, ITGA11, FZD4, IGF1, CLEC2B, PSRC1, COL11A1, SKI, RFTN1, COL10A1, TPM3, PCOLCE, HNF1A, PDLIM2, ECM2, HACD2, TPM1, HMGA1, ANKRD2, TAGLN, BUB3, IL6, FAT3, DUSP2, ITGB3, CENPA, E2F5, FADD, EP300, ITGB2, EVI2B, RASL11A, LRRC15, AMOTL1, C1D, COL6A2, CD2, SSB, NUMBL, RNF207, RFC4, COL5A2, MMP3, DKK2, CD68, EPS8, BHLHE40, KYNU, AFG3L2, COL7A1, PDGFRB, EREG, FGF3, ID2, PAG1, MMP1, HDAC9, ZWINT, HGF, MFSD11, RAF1, DUSP5, CKMT2, BARD1, PPIF, TRIM29, TNNI2, SPDL1, ARHGEF7, TIMP1, SYT3, CXCL8, ATP2B4, ANKRD28

Column: 41467_2018_7987_MOESM5_ESM.xlsx-Gene-Sets-Unnamed_41
Caption: (Weighted), and Metric for ranking genes (t Test). Values represent the False Discovery Rate (-log**2**)  Supplementary Data 2
Genes (94): COLEC12, BLM, CXCL8, PHGDH, COL11A1, PSMD10, NID1, CYGB, SCUBE2, PDGFRL, COL5A3, ITGA3, EPHB6, ITGB5, REPIN1, PLA2G4A, NOTCH2, AP1S3, KIF11, GADD45A, COL1A1, HMGB3, IRAK2, HACD3, CLYBL, RPS11, CX3CR1, BYSL, ATIC, FGD4, PPP2R1B, TMEM266, MMP3, ESPL1, CUX1, IDI1, PCDH7, MYBL2, EGFL6, ASB9, B3GNT4, PSEN1, PLXDC1, ERBB2, RANGAP1, GORASP2, COL3A1, SMIM14, MMP2, COL8A1, SKIL, GLDC, EGR1, COBLL1, PDGFRA, FBXW11, ANLN, NSG1, RPS20, MRPL12, CD84, FCER1G, BCAP29, CLEC2B, VAT1L, LYZ, TOP2A, ADAMTSL3, ITGB7, ID2, CCN4, ITGA2, HSPA5, TPRG1, AGA, CDA, SLC49A3, CD9, LUM, TRPC6, VEGFC, CD48, STRN3, HLX, CTTNBP2NL, FEZ1, CMYA5, CXCL3, ANKRD28, DUSP22, ERRFI1, CD27, FLT4, AMPD3

Column: 41467_2018_7987_MOESM5_ESM.xlsx-Gene-Sets-Unnamed_42
Caption: (Weighted), and Metric for ranking genes (t Test). Values represent the False Discovery Rate (-log**2**)  Supplementary Data 2
Genes (93): ITGAL, TRAIP, IQGAP2, MSX1, SERF1A, TCF24, IGF1, PKD2, COTL1, IRS2, CX3CL1, PRELP, INHBA, CD5, GIMAP1, ANGPT1, MRPS16, B3GNT4, MAFB, NCEH1, ITPKB, FCGR1A, DLG5, CD86, GADD45A, FOS, C4A, CRMP1, ATXN3, XDH, AGPAT5, CALD1, CD53, ITGB8, CTXN1, RARA, LHFPL6, PSMD11, HMCN1, DISP3, FGF5, OR10Q1, RPS19, CXCL5, GALNT15, LIMCH1, CLOCK, TUBA1B, BOP1, MMP7, NDC80, AXIN2, ENOX2, ARL14EP, SERPINF1, ASTN2, ADCY7, RECQL4, PELI1, COL6A1, PSEN2, PMP22, FNBP1, STMP1, F3, TPM1, EMP1, PLAC8, COL8A1, CENPE, P4HB, PDGFRB, COLEC12, SELENBP1, SEC61A1, LGR6, DCK, ISM1, MAD2L1, SMAD1, CHAF1A, ANLN, ANXA9, ETV6, SELENOP, PSME4, CXCL1, FOSL1, HNRNPAB, COL4A1, RAN, WASHC4, ITGA3

Column: 41467_2018_7987_MOESM5_ESM.xlsx-Gene-Sets-Unnamed_43
Caption: (Weighted), and Metric for ranking genes (t Test). Values represent the False Discovery Rate (-log**2**)  Supplementary Data 2
Genes (95): ZBED2, GAS1, MFAP2, IFT80, ITGAV, JUP, CD74, POSTN, BPGM, COL4A2, VTCN1, CXCL16, PLAU, ANK2, EPS8L1, RBPJ, CD52, FLNB, PSMD12, BCL6B, PKHD1, GSK3B, CPM, FAM13A, FOLH1, CACNA1A, BST1, PTPN13, COL6A2, PTPRJ, CXCL1, JUN, RRM2, TSPAN17, FCGR2A, HPCAL1, PSENEN, FRAT1, PNRC1, LY6S, DCLRE1B, GBP1, AP4E1, DUSP9, TLR3, MACF1, UGCG, BCL2L1, ADORA2B, CP, HYCC2, SCHIP1, IL34, CLOCK, GPR176, SKA1, NEFM, SMAD2, COMP, AGPS, MYBPH, PHF20L1, CREB3L1, NOX4, CKS2, MYC, CYP1B1, CD8A, MYORG, KCNN2, KDM6B, DHRS2, MCM10, AK5, SLC2A3, CXCL10, CDC20, B3GNT5, FAS, PHGDH, TMEM158, FOSL2, TAF11, FADS2, SLC16A7, AGRN, SKA3, TWIST2, ANXA9, IL6, CXCR4, TUBA1C, ATP2B4, MT3, TYMS

Column: 41467_2018_7987_MOESM5_ESM.xlsx-Gene-Sets-Unnamed_44
Caption: (Weighted), and Metric for ranking genes (t Test). Values represent the False Discovery Rate (-log**2**)  Supplementary Data 2
Genes (90): PTCRA, LAMA4, CYP11A1, AK2, SMAD4, ANK3, JUN, TAGLN, NCOR2, FERMT2, AP4E1, BCL2, BDNF, CXCL11, RACGAP1, CDC42EP3, CAVIN2, PRELP, S100A11, COL8A2, CYP27B1, IL24, ERBB3, CACNA1G, ETV4, LENG8, FRAT2, ZFPM2, CD8A, MFSD2A, TACC3, LAMB1, GADD45A, H2BC21, LATS2, HDAC1, C4A, DDAH1, OAS2, SEMA3C, ANAPC15, FOXF1, MMP11, STK32B, MYBL2, MYCBP, ANLN, POSTN, MELK, UNG, PLEC, COL6A3, FAM3C, GFPT2, SACS, FCGR2B, CPA3, REV3L, ADSS1, BBX, APOL2, DGKK, VCAN, KCNA2, PSMD13, ARK2C, FN1, COL13A1, FKBP5, DCBLD2, SQSTM1, VCAM1, ATP6V1B1, CPA6, PLA2G7, ITGB1, CXCL8, CXCL2, PLXNC1, MARCKS, HPRT1, CRISPLD2, MEDAG, BRWD1, SFRP2, PLAU, CPT2, KIT, COL15A1, CD6

Column: 41467_2018_7987_MOESM5_ESM.xlsx-Gene-Sets-Unnamed_45
Caption: (Weighted), and Metric for ranking genes (t Test). Values represent the False Discovery Rate (-log**2**)  Supplementary Data 2
Genes (90): AREG, CXCL12, NID2, KATNIP, CYP26B1, TNFRSF12A, IL6ST, LHX1, ADA2, RGS2, CALM3, LRBA, CRABP2, WWC1, PLEKHN1, SECISBP2, LCP1, SLC16A12, CXCL1, CCN2, RARRES2, AOX1, BIRC5, CDC20, TPBG, CR2, SERPINE1, CTH, GHR, PSMD14, LAMB1, ATP8A2, BTG3, OMD, CPZ, SEC23A, CD68, TUBA4A, FZD1, CALML4, COL7A1, CYP2R1, AGPAT2, IRX3, CDC123, RRAGD, PRSS23, CENPU, TOP2A, KLF15, YPEL4, TMEM256, CD9, HDAC2, FMN2, APOL2, VCL, TMEFF1, FCGR3A, CREM, CDC6, ANKH, FBLN1, PLK4, SMAD5, PLPP1, COL5A2, TPGS2, GK, S100A6, CRYAB, DUSP5, TIMP3, MN1, SCRN1, PMP22, IER3, EMX1, GMFB, TGFB3, MDFIC, KPNB1, ERCC1, KLF4, CYP1A2, BBX, NUDT15, RBPJ, CSRP2, FHL1

Column: 41467_2018_7987_MOESM5_ESM.xlsx-Gene-Sets-Unnamed_46
Caption: (Weighted), and Metric for ranking genes (t Test). Values represent the False Discovery Rate (-log**2**)  Supplementary Data 2
Genes (96): CUBN, FANK1, FARSA, LMBR1L, TUBB4B, BBX, HAS1, CASP14, POLA2, CCN1, CAPN6, TSPYL5, PCOLCE, HAS2, CD70, FZD7, PELO, MYL9, PPIC, ADGRF4, CDC25B, ECM1, CD55, TSN, WSB1, CCNY, RBPJL, VAT1L, LTA, AGPAT2, PRDM1, PTGS2, NODAL, CXCL13, DIPK2A, DACT2, CSF2RB, PODN, BYSL, AKAP12, SMAD6, MASP1, ATXN1, LRP1, TXNIP, LIPC, SERPINB2, NDNF, SPON2, NUP35, ISL1, APOBEC3B, SFRP4, IGDCC4, WTAP, SERPINF1, CYP2B6, FBLN5, LIF, RASD1, RING1, MACROD1, CRTAP, COLEC12, FHL2, ARHGAP28, AREG, MSRB3, FGL2, IL4R, FNTA, INHBA, RSBN1, HDAC3, CRMP1, FZD10, CTSD, LUZP1, RNF144B, RPS6KL1, PSMD2, MMP1, BLM, COL8A1, SGK1, CCN2, KLK2, KLHL18, ANKRD13B, CTBP1, CENPA, CDCA3, ITGA2, CORO1A, PLS1, SLC2A3

Column: 41467_2018_7987_MOESM5_ESM.xlsx-Gene-Sets-Unnamed_47
Caption: (Weighted), and Metric for ranking genes (t Test). Values represent the False Discovery Rate (-log**2**)  Supplementary Data 2
Genes (91): ADM, CYP4B1, CSRNP1, DDX17, COTL1, FZD2, ADGRG6, NCAPG, CLDN1, TUBA4A, REEP1, PSMD3, ARHGAP29, LAMA3, SLC25A36, IGFBP5, POLE2, MYO1C, INPP4B, WSB2, NFATC1, MAFF, BMP7, HPF1, FGR, CRISPLD2, ANKRD17, PDGFRA, SYNM, RFNG, HBEGF, SERPINE1, SMAD7, VEGFA, SH2D4A, FOXF1, NRBP2, NBL1, FGD6, MATN2, MAPKAP1, CSPG4, ISLR, VCAN, XPC, SHROOM1, CTHRC1, FOSL1, NOX1, BBX, HDAC4, CTSK, LRRC17, OVOL1, PDE4A, CASK, ARSB, TUBB6, DUSP6, SLC12A2, AREG, GNE, SERPING1, AURKB, CYBB, UCHL5, DAP, PRDM6, HIVEP1, AKIP1, BCAT1, RPE, ATP8B1, KLK3, ITGA2, DAPK2, SNAI2, CYP1B1, CDC25B, CDCA8, PROCR, BLMH, MSR1, C4A, ARHGAP11A, CDH11, PALM2AKAP2, PDIA4, CXCL14, LOX, KNL1

Column: 41467_2018_7987_MOESM5_ESM.xlsx-Gene-Sets-Unnamed_48
Caption: (Weighted), and Metric for ranking genes (t Test). Values represent the False Discovery Rate (-log**2**)  Supplementary Data 2
Genes (92): CST2, DNAJC9, ADGRG2, MARCKSL1, CASP9, NOTCH3, TUBD1, LGALS2, SFRP1, SHCBP1, JAG1, FOXS1, EGR2, CCDC85B, B4GALT5, SNW1, MMP1, TENM4, DCLK1, MAP3K20, PITX2, CDK2, YPEL5, CA12, CST1, PGM2, CTSZ, ARHGAP30, SNRNP25, DACT1, INSIG1, RELB, CCN2, UBE2C, CYP3A43, HGF, ANKRD2, BBX, SORL1, CXCL10, PSMC3IP, CDK2AP1, MEGF10, HDAC5, DDIT4, KLK4, FOS, MID1, GPR17, ARHGAP18, PSMD4, CBS, HEY1, ST6GAL1, ARLN, CSF1R, HTRA1, SPART, CDK16, PTGS1, BST1, SSH3, CCN4, AGT, CSF2RB, SERPINH1, TMEM91, FZD3, CDIPT, CXCL14, FLI1, NDRG1, FGF11, ZNRF3, NDC80, VAMP7, SLC31A1, CPM, WWC2, SPARC, DAP, FGL2, BRCA1, NLRC3, ITGA3, CENPF, AKAP7, ARGLU1, NPY1R, SMAD9, CTSC, FOXG1

Column: 41467_2018_7987_MOESM5_ESM.xlsx-Gene-Sets-Unnamed_49
Caption: (Weighted), and Metric for ranking genes (t Test). Values represent the False Discovery Rate (-log**2**)  Supplementary Data 2
Genes (92): CDKN1B, HIF1A, CTSV, CAV1, SLIT2, GPR37, CTHRC1, CCNB1, BACE1, PSMD5, RGS5, GXYLT2, CLEC11A, NAP1L5, BRCA2, CCND1, KRT19, NCOA3, GPX2, MFSD2A, SPON1, PLK4, FMNL1, CST3, PCOLCE2, PYCARD, CCN1, ZFP36L1, CPVL, SOD3, NEK2, TNFSF4, FZD7, PLAUR, RAD51, ARHGEF17, CELF2, ANKRD29, FZD4, MMP10, MMP1, JUN, XBP1, MID2, SEMA3C, DNAJC7, EDIL3, ARHGAP28, SLC12A2, S100A8, DGKA, DNPH1, TMEM266, ITGB5, CXCL10, LITAF, NQO1, DDIT4, CAMK2N1, SPP1, CYP4A11, ICAM1, UBE2T, SRC, SVIL, ARHGAP19, DONSON, HEBP2, ZNF469, FAM131B, PDLIM2, MMP7, SAXO5, KCNAB1, DCLK1, SLC7A6, KNTC1, AHR, BBX, ITGA1, CXCL16, FST, RFFL, PDGFRA, TUBE1, AKT3, PTPN22, CTSL, OLFML2B, HDAC6, CACNA1C, CDK2AP2

Column: 41467_2018_7987_MOESM5_ESM.xlsx-Gene-Sets-Unnamed_50
Caption: (Weighted), and Metric for ranking genes (t Test). Values represent the False Discovery Rate (-log**2**)  Supplementary Data 2
Genes (90): LINGO2, SPARC, FGF7, PRKG2, ERRFI1, C6orf136, CHN1, PXDN, DCLK1, SLC12A4, CXCL17, CXCL9, RFC4, DEPTOR, KLF6, BAHCC1, FDCSP, DLGAP1, KRT8, SSUH2, MMP11, TUBG1, DDX51, CDKN3, CTBS, PSMD6, CDKN1B, MYORG, SERPINB2, CTSK, ARHGEF7, CSF1R, CARD8, MMP12, UHRF1, GRB10, ARHGAP29, ANXA10, RGS1, ARHGAP22, DLL1, PSMA7, CARD9, KRT16, GADD45G, CCND2, RNASET2, LPL, ZNF10, RPS20, PDGFRL, STMN1, CYBB, OGN, TNC, RIPPLY3, BRIP1, ITPRID2, NUSAP1, GALNT13, RABGAP1, ITGA2, FNBP1, WWC1, BCL2A1, MOAP1, NEK1, MAML3, SGCB, PSD2, SNAP23, KLF5, TGFB3, HDAC7, STAT1, DOP1A, RHOU, WASHC3, IFIT5, FZD5, GSN, PPARD, PBK, SOX6, ITGA10, ALDH18A1, PHGDH, SYNPO, CXCR4, TNFSF18

Column: 41467_2018_7987_MOESM5_ESM.xlsx-Gene-Sets-Unnamed_51
Caption: (Weighted), and Metric for ranking genes (t Test). Values represent the False Discovery Rate (-log**2**)  Supplementary Data 2
Genes (89): BBX, TCN2, SLC20A1, ALDH5A1, ENTREP1, PLXDC1, STAT3, C9orf40, AOX1, CXCL12, PBK, RRAS, CXCL1, KIF18B, CASP1, KIAA0319, ALDH1B1, SLC16A11, SHC4, MMP1, TLN1, HMGCR, HDAC8, MRPL38, LIFR, GCNT2, IFNAR2, CSF2RB, THBS2, DHRS3, DDX3Y, ARL17A, ITIH5, RFC5, FZD6, TBX2, CYP4F8, LTB, FBLN1, MMP13, GAS1, USP1, SSRP1, MYL9, COL11A1, BAMBI, PSMD7, CYLC2, MARCHF6, TUBGCP6, CDR2, CENPA, GTF2A1L, TGFB2, GRINA, KRT6B, TERT, REEP5, ANTXR2, GPR31, DICER1, RYR1, CXCL2, TRPM4, BUB1, PMP22, MMP14, MASP1, SLC40A1, CD55, DVL3, FPR3, HAS2, ARHGAP30, CASP14, CCNF, EDN1, PSMC3, CCDC80, L1CAM, CASZ1, PTGS2, BMAL2, PHLDA2, DLST, PLAU, GLI2, CYP1A1, CTBS

Column: 41467_2018_7987_MOESM5_ESM.xlsx-Gene-Sets-Unnamed_52
Caption: (Weighted), and Metric for ranking genes (t Test). Values represent the False Discovery Rate (-log**2**)  Supplementary Data 2
Genes (86): LTBP1, ZNHIT2, ARHGEF17, FYB1, SCHIP1, LBH, SAA2, TIA1, RET, PLSCR4, SPRY1, BLTP3A, DUSP6, PDLIM5, CENPI, GLIPR1, APCDD1, CASP10, TNF, ELK3, LAD1, LTB4R, PRC1, CD248, PSMD8, STT3A, CDC6, NR3C1, CAT, GPR153, GPM6B, CAPN6, S100A8, HBEGF, SLC25A37, WNT5A, DPP4, COL15A1, TFE3, IFNB1, HACD3, E2F7, NSG1, POSTN, HMGA2, STON1, DOK4, ALG1, FZD7, BCL11A, GUCY1B1, SMYD5, BCO2, FCGR3A, CXCL14, THBS1, CTSC, CCNG2, CUL5, DPYSL3, CYP1B1, BUB1B, STC2, ARMC8, KLHL28, LHFPL5, CYP4F3, MMP3, RFC3, TGM2, NBEAL2, EPPK1, RTP3, CACYBP, GJB2, TNS1, CCNK, GCLC, TWIST2, DNAJC6, HSPA2, MMP17, DAZL, CXCL3, RNASEH2A, AP1S1

Column: 41467_2018_7987_MOESM5_ESM.xlsx-Gene-Sets-Unnamed_53
Caption: (Weighted), and Metric for ranking genes (t Test). Values represent the False Discovery Rate (-log**2**)  Supplementary Data 2
Genes (81): AP1S3, BHLHE22, F2RL2, LHFPL2, CENPM, ALG2, MSN, DUSP22, RGS8, GJA1, FZD8, PTTG1, RHOU, NLRC3, TMEM176B, CAVIN2, ARMCX4, LCN2, ASF1B, ECH1, COL1A2, CTSL, DTNA, HHIP, BSDC1, MXRA5, SDC2, CENPH, GLIPR2, PINK1, HSPA6, GPX7, CAPG, TGFB1, CITED2, GIMAP4, ARHGEF7, ETS2, LEF1, PF4, BARX1, DKK3, HBEGF, THBS2, MMP19, RXFP1, LRRC17, CD24, PSMD9, DCBLD1, POLR1F, IFNGR2, CYP7A1, FRMD5, LMAN1, CYBRD1, GFI1, TUBB2B, MT2A, CCDC50, OAF, SORT1, RAB31, H2BC5, EEF1A2, CASP3, SELENOP, MFNG, TNFRSF11A, DPT, CDC20, RRM2, TMEFF2, CHST8, CYP2E1, THBS1, NRDC, SRPK2, BCL6, LMBR1, LAMA4

Column: 41467_2018_7987_MOESM5_ESM.xlsx-Gene-Sets-Unnamed_54
Caption: (Weighted), and Metric for ranking genes (t Test). Values represent the False Discovery Rate (-log**2**)  Supplementary Data 2
Genes (84): RUVBL1, ASPM, HS3ST1, ANGPT4, GLS, ARSD, TNFAIP3, C7orf25, NUCLEOLIN, LEFTY1, DUSP1, KCNAB2, SERPINE1, SH2D6, LIF, RARRES2, CD70, GNPTAB, LGR5, COL3A1, CASP3, HES2, OLFM1, TRPC6, CXCL5, UTRN, ARL17A, GRP, THRA, MAN1C1, FZD9, SACK1D, FRMD6, CD302, MMP3, SERPINB2, CYSLTR1, ICAM1, EDIL3, DUSP8, FAM241B, COG4, CD276, HAS2, CTSS, CDC25C, MAL2, ALG5, TMEM45B, RACGAP1, FAM133A, SFRP2, FAT4, DUSP9, PRSS1, LGALS8, MMP2, TIMP1, IGFBP2, SERPINA3, TGFBR1, MAD1L1, AP2B1, EIF4A1, NFKB1, PCOLCE2, DNAH9, TK1, NOL4L, CENPN, CYGB, BGN, GDF15, TLX1, GNE, PER1, STC2, PSME1, STC1, TFRC, DBT, SLC3A2, ATF5, EGFR

Column: 41467_2018_7987_MOESM5_ESM.xlsx-Gene-Sets-Unnamed_55
Caption: (Weighted), and Metric for ranking genes (t Test). Values represent the False Discovery Rate (-log**2**)  Supplementary Data 2
Genes (83): BMP6, MAD2L1, PIK3C2A, SYTL2, CD55, DUX1, SCGB2A2, CXCL6, MET, FBXO8, FGB, ZXDC, PLAUR, VIL1, CELF2, EFEMP1, RARRES1, MAF, CYSLTR2, SH3BP5L, SLPI, ALG8, ARSJ, LGR6, SGO1, PANX1, ESPNL, ATAD2, SACK1D, GORAB, MAP2, RNF144A, LINGO2, CASP8AP2, MT-CO1, ARMC8, SERTAD4, APBB2, DUSP4, DDX39A, GPNMB, CASP9, PSME2, HTR1D, TGFB3, IL12B, FAM133A, PARVA, TGFBR2, EI24, COL1A2, RADX, TNNT2, GSK3B, TRRAP, PROSER2, LOXL1, SNX9, HES4, MAN2A1, DPP4, GSTA4, SLC43A2, TIMP2, IDI1, MMP3, ENO2, CENPO, COL4A1, NFKBIA, H2BC12, SERPINE1, DOCK10, SMC2, CCN1, NEO1, TRAF3, YAE1, TSPAN13, CD47, ANGPT4, SLCO5A1, TARS1

Column: 41467_2018_7987_MOESM5_ESM.xlsx-Gene-Sets-Unnamed_56
Caption: (Weighted), and Metric for ranking genes (t Test). Values represent the False Discovery Rate (-log**2**)  Supplementary Data 2
Genes (87): STEAP2, SMAD9, CXCR4, MMP2, IL11, TFAP2A, DPT, COL4A1, GPR31, BGN, BOC, SMAD7, TGFBR3, F2RL1, SCAF11, PSME3, ESRP2, RRM2, COL4A2, ASF1B, OTUD1, TSPYL4, ENTPD1, PLAGL1, MAD2L2, JUN, SYT1, TMEM45A, SPC25, PEA15, DOCK2, SKA1, CBX1, DUSP5, EDA, CD99, HEY1, VPREB3, ROR2, APLP2, CPA1, TNS1, ELN, NGF, QNG1, PLSCR4, GREM2, SOX9, DCBLD1, DAAM1, FAM107A, IL18R1, NFKBIE, MX1, CEP55, TCF4, ATAD5, BCL6B, DGKE, PCDH19, NEBL, FHL3, ASB14, MAPT, ARMCX4, ELK3, ALMS1, HCK, TSC2, SMCO4, ANGPT2, SH3BP4, MERTK, MTA1, TNFRSF1B, BMPR2, CDK19, PPBP, TNC, COL10A1, CBFB, NUF2, TAFA2, H2BC21, SMC2, IDO1, HGF

Column: 41467_2018_7987_MOESM5_ESM.xlsx-Gene-Sets-Unnamed_57
Caption: (Weighted), and Metric for ranking genes (t Test). Values represent the False Discovery Rate (-log**2**)  Supplementary Data 2
Genes (85): ADGRE2, DOCK3, AREG, ACTA2, TNR, BMPR2, CYBB, SMAD3, ARSD, S100A8, HVCN1, HOXB6, IL1B, SKA3, CDH1, BTG1, NEO1, DACT1, PAG1, MMP26, GRIN3B, SOD2, SNAI1, DCN, PLXNA2, NDRG4, PLEKHA1, CDK14, SGK1, ENPEP, EPB41, CBX5, RGS1, MPZL2, ANGPTL2, LRRC58, MCM3, H3C11, SNRNP35, PDGFRB, TPM4, STMN1, INSIG2, FBRSL1, EPAS1, EBF1, LEF1, DHFR, IER2, HIPK2, INPP4B, TPM1, CCL3, CXCL8, NOS2, KIF4A, OR6B1, FILIP1L, TOP2A, SMARCA1, CHAF1A, SLC16A1, VEGFA, SDC1, ASF1B, CDCA2, SPOCK1, AURKA, CEP350, PSMF1, ALPK2, TXN, ADAM23, TAFA3, DPYD, CRIP1, COL5A2, TGM3, HMGA2, TCF7, MYL12A, DUSP6, HCLS1, RECK, ZNF12

Column: 41467_2018_7987_MOESM5_ESM.xlsx-Gene-Sets-Unnamed_58
Caption: (Weighted), and Metric for ranking genes (t Test). Values represent the False Discovery Rate (-log**2**)  Supplementary Data 2
Genes (83): TPM2, DPYSL3, ARSJ, CXCL14, HS3ST3A1, VCAM1, SHISA2, IL1R2, SLC22A9, ENPP1, SPARC, CDCA3, SERPINH1, FRMD5, BORA, IER5, IER3, TBC1D8B, CSH1, SPDL1, ARID5B, SERPINB1, SMAD4, DPT, SPEG, CGNL1, ARHGAP11A, HLA-DMA, COL8A1, DIO2, SLC25A40, HSD11B1, NINJ1, PTHLH, HSPA2, DCLK1, ALS2, DKK2, ATCAY, S100A9, CHEK1, FBLN1, MMP3, DAB2, EPHA1, AURKB, MND1, ITGAV, BTG2, AREG, DKK1, CDO1, PEA15, NOTCH2, SH2D4A, ACTG2, ANPEP, DOK6, TSPAN3, ANGPTL2, ISG15, SPC25, CASP8, EPHX1, TK1, ASPH, ZBTB11, THBS1, MET, PERP, BMPR2, MINDY2, TIPARP, EPB41L4B, TWIST1, VCAN, CALM1, SKP1, TGFBR3, NR4A3, COL6A1, LPAR2, CXCL9
